Source: Rummagene, which extracts columns of genes from supplementary tables. Genes are given as human symbols even where the study used another organism, and not in the table's order.

Genes (33): PECAM1, ALB, MS4A1, ENG, CD163, ARG1, NKG7, LYZ, DCN, COL1A2, CD68, SPARCL1, TM4SF1, KRT8, NCAM1, FCN3, ACTA2, C1QA, CD3D, NCOR2, SERPINA1, CD3G, MZB1, KRT18, CD79A, COL1A1, CD19, C1QB, VWF, CD34, CD3E, CD14, HNF4A
Column: Table2.xlsx-Sheet1-Unnamed_1

Genes (1038): SACK1D, ADH1A, RCC1, SUSD4, TBC1D16, CAD, RPL39L, OAF, MNS1, ZNF761, RBM3, SFN, PRXL2B, ZWINT, PTGDR2, ELOVL7, SYNE4, PAPSS1, ENO1, TMEM220, PRR15L, E2F1, BTNL9, LIMS2, PYCR1, RIDA, CNPY3, PRMT6, CYP4A11, BICDL1, CKAP2, PNCK, HJV, TMEM82, ATOH8, GPT2, ACTL6A, OTC, CDC25C, LTO1, HSP90AA1, ERBB3, ASNS, DDIT3, APOA5, LPGAT1, ZSCAN18, CNKSR1, DHODH, FEN1, STX3, FAM222A, BMF, TCF7L1, TSPYL2, NPM1, ZYX, ALYREF, BAAT, LZTS2, HNRNPA1, CCNA2, MAT1A, GTSF1, WFS1, TRIM71, CTSF, WDR72, LMNB2, COXFA4L3, GFRA1, QDPR, RUSC1, HSD17B6, SLC10A3, CEP131, ETV4, S100A14, TMEM106C, ANG, MSH2, TMEM65, PEA15, CCDC28B, FGL1, NECAB2, OGDHL, KCNJ3, GOT2, ZNF468, F9, CLEC2L, EXO1, PABPC1L, SQLE, TYRO3, MOGAT2, HSD11B2, SAPCD2, RRM2, TRNP1, GPD1L, SLC44A4, RASSF7, ACLY, CRYL1, NAT2, SULT1C2, CDC6, PSIP1, PHYHD1, FAM111B, H3C2, TST, CHML, SLC66A2, MAGEB2, TNIK, CYP4A22, RTL8A, RMI2, TK1, CTNNAL1, PRR11, TUBA1C, DCAF16, NXPH4, ZNF496, TEX30, SPAG5, RACGAP1, FGA, CCDC34, SPINK4, ZSWIM5, ELF3, CDCA4, HPN, ACSM2A, GMNN, GINS1, BOK, LLGL2, TSPAN7, RFC4, RTN2, SAA2, FAM133A, SLC22A1, HMMR, MAP3K14, EPO, SLC25A22, HAO1, HAAO, SMC4, IGF2BP2, MAEL, CEP55, MAPRE1, HAGH, MCM3, MAGED2, DYNC2I2, NREP, GADD45G, KIF20A, UNC119B, TTC36, ASF1B, ALDOA, RAMP1, ASRGL1, SLC29A2, YWHAQ, MSI1, IL27, RAD21, SLC67A1, SLC75A1, PHF19, MPZL1, H2AX, SSX1, FGFR3, HP, ASB9, C19orf33, B3GNT5, GSDME, SALL2, POGLUT2, ALDH1L1, KHDC4, RILP, NTHL1, MT1A, CTNND2, DEPDC7, P4HA2, ARID3A, RGN, HMGN2, DUSP9, AP1G2, DSG2, ARNT2, TMEM14A, FUCA2, PPARD, SLC7A10, AFM, UROC1, CHEK2, NCAPD2, NT5DC2, AGXT2, UGT3A2, GLOD5, NPFFR2, MAGEC2, LDHA, ACY3, PLXNC1, TOP2A, NUCB2, CYRIB, ZBTB12, CDC25B, SHKBP1, FZD6, SMAGP, CDCA5, CORO1C, CTSE, CLSTN1, CBX4, MICB, ATP1A1, SYNGR2, CES2, EIF4EBP3, DDAH2, AGPAT5, ANKRD65, TTC38, PLG, ANKRD10, ASPDH, WDR54, GAGE2A, GPR160, TMEM98, GAL3ST1, PPP1R1B, IARS1, MPPED1, ADD3, LHPP, LBR, NHSL1, TUBG1, UBE2T, TMEM184B, HADH, PRDX1, CDC42EP4, BLMH, CSTB, SLC6A9, TMEM97, SHCBP1, AKR7A3, ALDH4A1, UNC119, ACADVL, LRP11, EVPL, ASS1, KIFC1, IVNS1ABP, ORC1, USP27X, CA9, TPX2, TYMS, FGG, FTCD, DDR1, CAPN12, SPATC1L, WDR76, TAF7, HMGN1, ADGRD1, FLVCR1, UGT2B10, PEMT, LARGE2, STARD4, TCF3, ARHGEF2, PLEKHG6, CDK16, TTYH1, CENPF, PGD, CENPQ, DEPDC1B, OSGIN1, ATAD2, PCED1A, KITLG, HAVCR1, SNX7, P3H4, C3, AURKA, TRIM55, MID1IP1, RHPN1, TUBB, PDIA2, C8B, RGL3, LRRC61, FANCG, RCC2, GLMP, KIF18B, SPHK1, ACSL3, DAP, CTSV, MAP4K4, SACK1G, PLCXD1, LIN28B, TES, GABARAPL1, UGCG, SLC13A5, NECTIN1, MELK, PODXL2, TMEM181, CAPS, TIA1, RNF157, FST, MKI67, PPT1, C6orf141, OIP5, GRB7, POLD1, FGB, MROH2A, ROBO1, CD109, NHERF2, CFHR3, GAPDH, TMED3, HPX, CYB5D2, GLO1, MAGEF1, SLC39A1, MCM6, INCENP, ABHD14B, MAGEA6, CLDN4, PTTG1, ZNF165, CYP8B1, PSPH, UTRN, RRAS2, DEGS1, HKDC1, CD14, SEC14L2, HMGCL, INAVA, SAA4, PLP2, STEAP4, GUCA2A, TMEM198, KPNA2, SLC29A4, PLEKHB1, HRG, RBP4, MAGEH1, LMO4, ELFN1, KLHL23, PRAME, SNRPN, GPX3, MCM4, COX7B2, CYP2B6, QPCT, ALDH2, CTH, C12orf75, PBX3, UQCRH, ATP8B2, SMARCA1, MACROD1, RASSF4, MYBL2, KIF12, SMPDL3B, PAK4, CDO1, TMEM9, SLC1A4, PAQR8, ADHFE1, FAHD2B, RFX5, IER5, HJURP, NUSAP1, NCAPH, CACYBP, SECTM1, ECHS1, CDCA7, GTF3C6, NAALADL1, SCGN, F12, MSRA, RTN4RL2, ASPM, AURKB, HPD, GPIHBP1, RINL, SERPINI1, PHGDH, TSKU, LYPD1, CDK1, MAD2L1, FADS1, G6PD, BAIAP2L2, DTD1, KCNH2, CYP4F11, MOSPD1, SLC9D1, GNG7, GSTZ1, CFHR2, TAT, FRAT2, MAFG, CUEDC1, FRAS1, HNRNPH1, UBE2C, UBE2S, MTMR7, GNAZ, ACSM5, SLFN13, PC, ZIC2, C4BPA, IVD, PAQR4, FAH, HDAC11, DYRK1B, IPO5, KCTD17, BZW2, PUDP, TRAF2, ZG16, TTK, SLC18B1, CORO2A, PBK, ARG1, SLC41A1, HPRT1, BEX2, CYP2C9, RTKN, ACSM2B, KLKB1, ERLN, HMGA1, SYNJ2, PDX1, PRTFDC1, AADAC, ADM2, SIX2, CKAP4, LCAT, KIF23, ENAH, TFDP1, NHSL3, ACADS, SSC4D, ANKRD52, CHMP4C, RAB11FIP4, CHKA, KIFC2, TPCN1, H2AZ1, NCAPG, PKMYT1, XPOT, SOX12, CDK2, FABP4, IGF2BP1, BUB1, ACOT4, RBP5, CCHCR1, POU2AF3, ABCB4, LIG1, LRG1, MARCKSL1, SLC25A5, CDKN2B, SKA1, PLXNB1, LGALS14, WASF2, ADAM23, HILPDA, RAI14, KBTBD11, PAK1, MROH1, MND1, DECR1, CENPA, HSD11B1, ALPL, RASSF3, SSX2IP, MICA, APOF, SLC35B2, ANGPTL3, PTGFR, BTG3, CDC20, SLCO4C1, IMPA2, PEG10, SNAP25, ERO1A, PNP, PARP1, IRAK1, CCNB1, FMO1, FXYD3, NRM, DNASE1L3, ADAM15, A1BG, SERPINA11, C1QTNF6, AZGP1, ENTREP3, SCAMP5, CCNB2, LRIG3, PEX11G, ECT2, MGST1, CHGA, UGT2B7, AGTRAP, MMD, OCA2, MASP2, KCND3, SIRAL2, CDC42EP1, TRIP13, TUBB4B, ALDH18A1, SERPINA10, ZNF664, ACOT2, NINL, SOX9, ANP32E, LPA, PGAP4, C6, PEBP4, C8A, VDAC3, SPRING1, RBBP8, DCTPP1, P2RX4, EGLN3, MEST, CDKN3, MCM5, CARD10, ELP1, RAD51AP1, ACOT1, SRC, CRYM, ACMSD, EHMT2, MDK, TUBA3C, COL27A1, BMAL2, DPYS, PLXNA1, PSRC1, MAPK8IP2, YWHAZ, PLEKHH3, RIBC2, RPSA2, TUBB2A, PLK1, CYP11A1, CCL28, NEB, CDKN2C, EPS8L2, E2F3, GGT7, BIRC5, ODC1, CDH2, VAT1, PLXNA3, GPC5, LASP1, CHAF1B, EIF5A2, TACC3, PRIM1, FUBP1, PLIN3, HMGN3, PCNA, BEX3, SRSF11, ABHD17C, MBL2, CLGN, S100A10, PCK2, CCNL2, SMG5, ITPKA, NEMP1, TCF19, PAQR7, ACKR2, ABHD3, MEX3D, LECT2, CBX2, RFPL4B, TMIE, SLC44A5, TTLL4, MAGEC1, HS6ST2, ACAA1, LEFTY1, MEP1A, WDR6, C9, COCH, RTP3, GPC3, PITX1, NUF2, LRRC1, POF1B, TMPO, SCARA3, FLOT2, NECAB3, IGSF1, PHETA1, HGFAC, TMEM176A, CFB, TEDC2, ECHDC2, GLRB, KIF11, LPCAT1, NUP210, CYB5A, ANKS6, NCAPH2, TUBB2B, SPATS2L, SOBP, TCEAL9, RNASE4, STK26, GNAS, MIS18A, CHAF1A, CDCA7L, SLC2A6, CENPM, REEP4, EPB41L2, PCGF2, GRAMD1A, H1-10, LDHD, C1QL1, KCNJ11, BDH1, MACROH2A2, TGFBR3L, CFHR4, LEAP2, ANXA10, CDT1, DNM1, EZH2, SLC27A2, SAA1, CDK4, PAGE1, KAT2A, RAPGEFL1, CARHSP1, GOLGA8B, DHRS1, ENTPD2, PRKDC, FUT2, FAM110A, FOXN4, TMEM176B, FOXQ1, PRKCD, SGCE, BEX4, CPS1, GNPDA1, UBE2Q2, MYCN, DNMT1, BTBD3, KCTD6, SMIM22, WEE1, SAT1, UGT2B15, BAK1, PCLAF, PCSK9, NEK2, CLYBL, KIF4A, ADH1B, CFHR1, CIB2, EIF4EBP1, WSB1, SLC50A1, GINS2, ACAT1, LRCOL1, GLYATL1, CKS2, RAVER2, TSPAN3, TAF9B, GRN, MAGED1, HSP90AB1, DONSON, FLYWCH2, P4HTM, CA5A, SPC24, DKK1, PYGO2, TUFT1, UCK2, ACOT12, ZNF331, TMEM140, GPT, ACTG1, SLC27A5, GCA, ADH4, SYT1, ITGA5, ESPL1, TMEM164, RBCK1, CDCA3, TOR3A, DEK, DECR2, SKA3, AKR1C3, NASP, SPC25, TRIB3, ABCD1, HMGB2, FBXO17, RAB15, GCDH, PON1, ADH1C, PLOD1, INSIG1, NRSN2, MAPK13, DTL, CCNE1, EPPK1, MELTF, TRIM31, DDX39A, FOXM1, SKP2, SF3B4, TM6SF2, COL9A2, CTAG2, RRAGD, RHEX, GTSE1, SPTLC3, CD276, ANLN, STIP1, NRTN, ABHD11, PCK1, SOX4, NUDT7, APCS, RRM1, MEX3A, DQX1, GRHPR, PIGS, SLC44A3, TP53I13, HSPH1, COL4A5, TCEAL8, LIX1L, CYP27A1, TPD52, STMN1, EFNA4, FBP1, FOLR1, WASF1, SSTR2, ADI1, CFI, RCL1, PPM1H, SLC2A1, SLC38A1, RFC3, GPX7, IGFBP1, TRIM24, SAE1, VWF, NEURL3, PKN3, RHNO1, FITM1, LRRC42, SPINDOC, UHRF1, SF3A2, NAP1L1, MCM2, FOXJ1, RAP2A, MAPK12, SLC39A7, NDC80, HPR, PM20D2, PON3, CD24, MACIR, PKIB, SLC51A, PPT2, ST3GAL6, MT1X, DTYMK, RNASE2, ZNF28, TFRC, ADPRHL1, ZNF266, IGFBP2, INPPL1, IGSF3, POC1A, CENPW, CDCA8, CCT5, KLF5, C8G, IGFBP4, CYP4F2, IQGAP3, SERPING1, UPK3A, SLC26A6, CENPU, CDKN2A, DHFR, PROZ, NDRG1, NDRG3, SLC6A13, ARHGAP11A, G6PC3, AMDHD1, NEU1, MMP1, GCGR, APOBEC3B, IL17RB, CDC45, MLLT11, PRPS2, IFNGR2, ALDOB, CHD1L, ANXA9, CYCS, RDH16, VASN, TFF2, PFN2, ZNF83, HES6, RNASEH2A, HOXA10, ENPP2, RECQL4, ANXA13, GLYAT, PRC1, ZNF320, DDX39B, BUB1B, NUDT19, HGD, RBM38, LENG8, TGIF2, ATP2B1, BIN1, VIL1, CYP26B1, USP1, NELFE, TROAP, COXFA4L2, GSR, SAA2-SAA4, PPARG, TLDC2, PPIL1, SAMD1, KIF2C, SLC6A8, SLC25A47, DHCR7, FAM241B, MCM7, CKS1B, PAQR9, ZNF367, SLC10A1, RANGAP1, UGT1A10, AFP, POPDC3, ACBD4, NRAS, PLOD2, DSN1, LMNB1, DLGAP5, DMBT1, CBX1, RBP7, LAPTM4B, MAD2L2, FANCI, FADS2, TIMELESS, CTDSPL, SNTA1, SNX22, NHERF1, GATA4
Column: Table5.xlsx-Sheet1-Table_S5_Characteristic_genes_of_cluster-related_modules

Genes (394): SIAH2, RDH5, TLE2, ENTPD8, ZBTB18, TTC9, RBP1, DUT, MATN3, SHH, LYPLAL1, RIPPLY1, GDA, ACSS3, RELN, HTR2B, VNN1, PXDC1, POLB, IER2, CRIPTO, STEAP2, ENHO, BCL6, HLF, GLUD1, MME, CLDN3, BAMBI, MPC1, PREB, SEPTIN6, PANX2, SEPTIN4, SMR3A, MYOM1, ANKFN1, MTHFD1, ALDH3A1, SLC25A30, MYH7B, TTPA, FURIN, SLC16A12, TUT7, DCPS, GLUL, SALL1, GCLC, SLC5A6, BMP1, PGLYRP2, ASPG, LGR5, SH2D4A, PGM5, SLC1A2, NMT2, FBXO31, CD36, SLC15A1, LPCAT2, SUGCT, INSIG2, GNAI1, SLC43A3, LSR, HAL, CNNM1, TCF7, CLDN2, GRPR, H2AC11, PLAAT2, CBLN4, CDC14B, GMPR, MAOB, TNFSF10, FOXRED2, VEGFB, TRIM15, TMEM45A, REG3A, CDK6, EPHB2, ABCC2, SLC35C1, FBLN7, ADH6, SLC16A4, RTN4R, ITPR2, PHLDA1, SLC22A11, SBSPON, KMO, PAGE4, TNFRSF19, SLC2A12, IFNGR1, GPHN, TCEAL1, PANX1, SMPX, AXIN2, PCP4, SLC6A12, ACSL5, MTSS1, TRIB2, RUNDC3B, PLPP1, CAP2, MYRIP, DNAJC4, PIM1, PLIN1, COBLL1, DIPK1B, RASL10B, ASL, LRP1, MAL2, DYNC1I1, GNB5, EMP2, SH3BP4, SLC7A11, NEU4, STEAP1, IQGAP2, FLVCR2, LURAP1L, UGT1A3, PARVB, DISP1, ZMYND15, NOTUM, RND1, PDZK1, GRK3, ONECUT2, SLC17A3, TWIST2, CH25H, ABCB1, FAM43A, CACNG4, FERMT1, ALAD, MINPP1, CHRDL2, ANKRD37, HSD17B4, AVIL, CYP3A7, REG1B, ENC1, CSTA, LMOD1, DKK4, SLC51B, RBM24, SMYD2, SLC27A3, GLDC, PGC, PRKAA2, NKD1, CRLS1, CYP1A2, TMEM150C, CRTAP, S1PR2, FAM110C, CAMK1D, FRMD3, CUX2, CADM1, MBNL3, SLC20A2, FAM3B, ZNF503, TMEM64, COQ8A, UBE2QL1, SLC6A2, REG1A, ODAM, RXRG, SLC16A11, AKR1C2, MTMR11, LRRC45, SNAI2, VEGFD, RAC3, CYP1A1, CHN2, HABP2, SS18L1, SLC30A1, UST, IRS1, SLC25A18, SLC2A4, NFIX, RNF43, TMEM245, AQP6, FAAH2, DPP4, HHIPL2, F11R, SDSL, AKR1C1, ID2, SDC4, NECTIN2, KCNU1, NR0B2, HABP4, SLC22A3, HEPACAM, SSTR1, ACTN2, ZNF703, HTR1D, TMEM100, SLC22A12, GLT1D1, NEK3, CYP4F22, EPB41L4B, KLK4, LIN7A, ADRB2, HS6ST1, UGT1A1, CTNNBL1, AQP9, ATP2B2, TSC22D1, COL7A1, GSTM4, SORD, ASPSCR1, SPARCL1, FAM8A1, RHOBTB1, BPNT2, PNPO, AMACR, ARSA, CHST15, VSTM4, ABHD6, DNAJC12, GREB1, RHBG, CTNNA2, NPR2, HS3ST4, HMGB3, BMP4, ANKRD29, ZNF385B, SULT1B1, HIBADH, CAVIN2, SH3GL3, SLC13A3, ALDH1B1, MIA3, HS3ST3B1, PHYHIPL, CBLC, AR, RDH12, ECM2, TOX3, DSG1, ALDH3A2, ATP6V0E2, SLC25A13, NEDD4, CYFIP2, IRS2, CPPED1, GPAM, ARSF, TJP3, IGSF8, INHBE, EPHA1, AHR, BIK, ABCG2, ALAS1, SLC30A2, SULT4A1, DUSP16, CPLX2, IL17D, CPQ, H2BC11, SRARP, MAOA, ITGA6, AOX1, PEX11A, THSD1, HPGD, SYT17, ZFP36L2, NADK2, GNG4, BLNK, PIR, LACTB2, SHISA4, CHADL, TMCC1, CRYZ, CNTNAP2, C9orf152, EPOP, SMCO4, CILK1, UGT1A4, FGF2, FGFRL1, ACE2, CCNP, CST1, SLCO1B3, GGH, CYP3A4, SLC22A4, BAIAP2L1, GCH1, AGPAT2, PRR5L, SDS, HSDL2, TBX4, AGFG2, SLC16A1, ACSL6, FES, BCL2L1, GOT1, MAP3K8, SH3BGRL2, C1QTNF3, MERTK, CDA, UBXN10, LAMA3, PRAG1, LGALS4, KLHDC9, SYT12, TPRG1L, NAGS, TMEM252, CYP2E1, ERICH5, OAT, SP5, MGLL, SLC17A9, TSPAN5, PYROXD2, SEMA7A, TBX3, FAM171A1, LEF1, SLC23A2, PPP1R1A, HAUS4, TM4SF4, SLPI, FMO3, TGIF1, TMED6, SLC47A1, AQP11, KCNK1, ARL4A, C1orf53, CRP, CCDC170
Column: Table5.xlsx-Sheet1-Unnamed_1

Genes (792): RPS8, ZNF692, FOXO1, COX6C, FZD4, RPS27A, MRPL21, HEY2, GDNF, FBXL6, OASL, NMB, NME3, RCAN1, PAFAH1B3, ATP6V1C1, GSTA2, PYGL, ALDH9A1, ATP7B, GPD1, GPLD1, RPLP0, ANAPC11, ADSS1, PFDN6, HSD17B13, ERO1B, TRAPPC1, TIMM13, ARHGEF26, MCRIP1, SPTBN2, ELOVL6, FKBP4, NDUFS6, CRY2, DPCD, CPN2, MRPL23, MT-CO3, LAGE3, MTARC2, RPS16, RNF187, MT-ND5, IYD, HCFC1R1, CPED1, RPS24, UBA52, SETD7, PADI1, LPIN2, SMIM29, SLC33A2, FBLL1, RPS10, SAC3D1, RPS5, PABPC1, FAM50A, MRPL14, BCHE, F13B, ADRA1A, FAS, OIT3, RPL22L1, QPCTL, NDUFB9, RPL36A, COL18A1, SHARPIN, RPS28, DPM2, ATP5F1D, H6PD, CSAD, ABCA6, TXN, MT-ND6, MT-CO1, ZNF580, ADCY1, SEL1L, SDF2L1, DGAT1, SLCO1B1, NFIC, PPP1R3B, TIGD2, TMEM147, ABAT, RPSA, MRPS21, ATP11C, ZBTB16, RPL10, RNF128, YBEY, SLC40A1, MT-ND1, PRG4, GIPC1, SRD5A1, EHHADH, TALDO1, CLIC1, ADAMTS17, RPS29, NDUFB7, GADD45B, MROH6, EFNA3, FAM174C, NDUFA1, TMOD1, NDUFA13, ADRA2C, RPL18, ACACB, BMERB1, XDH, GHR, ALDH8A1, PPARA, SRD5A2, SLC22A7, TLCD4, SLC22A25, EIF3H, EEF1B2, MZT2A, RPL27, ASAP3, RPS18, CAT, ACOX1, CENPV, TKT, PEPD, SC5D, SLC2A9, DNAJB9, SOCS2, SORBS2, RPL31, GRAMD4, ARL2, EFNA1, SSBP4, DPM3, SLC28A1, TOB1, PTP4A1, PRMT1, RRS1, SNRPE, NOP53, MTHFS, RNF208, G0S2, KLHDC8B, RPL7, ACSM3, RPS12, DNPH1, PAPSS2, NT5C, RPL21, LIPG, PSMB3, UGT1A9, PCCA, MVD, BCAM, FETUB, SRM, NDUFA3, NTAQ1, C8orf33, PSMG3, SAR1B, NRBP2, FUCA1, RFXANK, THOP1, CBR4, PAXX, PCSK1N, SEC61G, GYS2, DHX58, RPLP1, IRF6, APMAP, MRPL41, NPW, RHOB, NR4A2, PMVK, SYTL4, MTLN, SLC22A10, KAT2B, RPL8, HOXC9, CYP4X1, PPARGC1A, PRAMEF10, CISH, NPR3, SPATA18, SURF2, PGM1, BBLN, PMF1, SH3D19, SLC37A4, SCX, ZBTB33, REX1BD, SLC4A4, SUCLG2, SNRPD2, APBA1, FKBP11, ABHD2, RPL35A, PLPP3, DDX60, GASK1A, STYXL1, GRINA, CDKN1A, LRP5, PUF60, MT-ND2, GPX2, GLI4, FCAMR, FBXO2, GPAA1, SSR2, INHA, MAN1A1, CGREF1, BAX, C4A, PKN1, MRPL13, RPS4X, TSC22D3, ACADM, NNT, AVPI1, SLCO2B1, TRIM28, PROS1, CYP7B1, ABCA8, SVBP, PLGLB2, TMEM141, MT-ATP8, C8orf82, ZNF579, ARL16, GSDMD, CTPS1, S100A1, CCNB1IP1, RPS27, RPL39, SCP2, RPL35, TP53INP2, AVPR1A, RAP2C, IDS, AHCY, ATP5ME, TMPRSS2, PER1, CHRNA4, HRAS, TTPAL, ANO1, SLC16A2, ARRDC4, CYP2C8, MORC4, DUSP10, FNIP2, PARP10, HSF1, ETS2, CCDC85B, FGGY, APOL6, PIGR, RPL41, FAM13A, RPL17, GBE1, RPS23, EIF3E, G6PC1, SLC39A8, FBXL5, APRT, ASCL1, AK3, SMARCA2, NME1-NME2, TNNC1, PEX39, CCDC167, IFNLR1, GCK, MAMDC4, SLC38A4, BRI3, DAO, CLDND2, CYP2A7, PSMD4, KLF9, HSPA1A, PIK3C2G, MBNL2, HAO2, CPT2, POLR2L, SGCB, LAMP2, SLC35D1, SCNM1, HOMER2, PPP1R16A, BDH2, RESF1, NAMPT, PID1, IGFALS, AKR1A1, PGP, RPS26, UQCC3, ACSL1, GDF15, RPS6, CFL2, USP2, NAA38, IL13RA1, AGL, ANGPTL4, DPYD, CNDP1, SNRPB, CPTP, HGH1, RPS3, CP, CYP4V2, RPL12, LAMTOR4, GADD45A, SMIM20, AADAT, PDLIM1, ANKRD35, PRR7, MYL6B, CD302, PCBP4, UGP2, BBOX1, UGT2B17, BCL2L12, LSM4, GPR37, PPP1R14B, NR1I2, VAMP8, C19orf53, S100A13, RPL9, SELENOP, EXOSC5, DUSP1, GFUS, RPL27A, NUGGC, RPL7A, OPLAH, PIK3R1, UQCRB, KRT8, NSMCE2, GNE, RPS17, C1orf122, PYCR3, ENPP1, MOCOS, PRKAR1B, SEC24D, SLC25A20, SWI5, NOP56, PRODH, SCAND1, SLC9B2, NUDT2, TRAPPC6A, SACK1H, FBL, LONP2, GJB2, IDH1, MATN2, GPR88, ERRFI1, RBBP9, LRRC75B, BCO2, MT-CYB, SLC7A2, ZC3H3, JPT1, SMPDL3A, TGFBR3, FGFR4, NUDT1, JUND, MMUT, INHBC, COPS9, ROMO1, ASB13, FAXDC2, RPL13A, FKBP1B, NT5C3B, PLEKHJ1, MRPL55, SYT7, BKGD, EEF1A1, NDUFAF8, NENF, MIF, CYP2A6, SEC11C, AUTS2, MYO7A, PACSIN3, TOMM40, MYO1A, RPL5, CYP39A1, SIK2, PMM1, RPS21, ABCC9, ALDH6A1, RPL32, ATP5F1E, CPNE1, SPON2, MAF1, PBLD, NPM3, PLIN4, AAMDC, RPL36, RPL34, C4B, RGS14, NDUFA11, RPL29, OXLD1, SMIM14, C1S, AP1M2, PROX1, RPL14, HSPB1, TXNIP, OVGP1, CCT3, MSMB, BLOC1S1, C12orf57, NME4, STEAP3, SESN3, RPL30, MYLK, PHPT1, DEFB132, KRT10, SLC38A2, TRO, MANF, RNF152, SLC46A3, SSUH2, RPL4, FKBP5, MFAP3L, RPS7, GMDS, TBX15, NME1, LSM2, SIAE, PGRMC1, POLE4, SLC25A6, MYC, LAMTOR2, ITPA, ADRA1B, SORL1, MPDZ, RPS2, ZFAND5, ISOC1, HPS5, MAFB, SCRIB, RPL24, C1RL, AKR1D1, FYB2, SOAT2, AASS, PDK4, SIGIRR, MT-CO2, ABCB11, OLFM2, FNDC5, MYO1B, SLC16A13, COA6, BCKDHB, CPT1A, JOSD2, IMPDH2, RPL37, DHTKD1, ATP5MK, MIIP, NUDT14, AKR1B10, RAPGEF4, RPS15A, MT-ND4, RNF144B, PDE9A, F11, FMO4, CFHR5, GREM2, CES4A, DBH, NIPAL2, SLC1A1, MRPS12, SLC39A14, RPS3A, RPS20, MT-ND4L, EGFR, METTL26, NAT14, TRIP6, SYNGR1, MCRIP2, SLC2A10, ENPEP, COX4I1, RPS9, TMEM74B, DMGDH, PLS3, PAIP2B, TMPRSS9, YDJC, ATP5MC1, EPS8L3, SNORC, NCOA4, CYC1, FOXA3, FTL, MT-ATP6, MFSD2A, SHB, TMEM86B, PSD3, ACAA2, PPP2R1B, SOWAHB, TMEM47, PCSK6, RPL38, TBCB, EXOSC4, CSNK2B, RBIS, NDUFS5, RPLP2, MRPL12, RPS11, PGCKA1, RPL10A, NUDT12, TRIM2, DMKN, NR2C2AP, S100A16, UQCC5, SCUBE1, AURKAIP1, KDM8, ABHD15, ACADSB, TPRN, KISS1, TMEM25, HMGN5, ADISSP, CBLN3, RETREG1, VPS28, ETNPPL, BCAP31, DUSP23, KRT18, ELOB, SSR4, ETFDH, SLC39A4, SLC17A4, NLRP6, C1orf21, CLTRN, THEM6, PNMA3, RPS19, HSPA1B, GNAO1, SSNA1, WNK3, LPIN1, EEF1D, TOP1MT, ADAMTSL4, RPL13, GADD45GIP1, AIFM2, KCNB1, ACBD5, INAFM1, SLC25A15, BOP1, ART4, HIPK2, CFH, MLIP, FGF21, TLCD1, CYP2A13, TRPM8, GATM, CHLSN, NDUFA2, MAP3K5, ST6GAL1, H2AJ, ZFAND2A, PPP1R35, CPEB2, CD320, HIGD1A, SLC3A2, PINK1, SNRPF, HOXC10, DACT2, CKLF, SERF2, PET100, TXNDC17, NAPRT, ISM1, MZT2B, MT-ND3, SLC6A1, ENTPD5, MAN1C1, RPL28, COA3, KCNJ4, TMEM160, ADAMTSL3, DDAH1, ADIPOR2, RNF125, C1R, GIPC2, C5, COX6B1, CD55, SCAMP3, CD99L2, LRRC2, RABAC1, SHMT1, COMMD6, SF3B5, SLC25A25, GBP7, CREG1, RETSAT, EFHD1, KANK1, UBALD2, COX7A2, UGT3A1, CTSO, TYSND1, RPL23A, TRIM16, SLC52A2, SPSB2, THRSP, DLK1, TDO2, DYDC2, MCCD1, ABTB2, MRPL24, FKBP2, CYSTM1, RPL26, RPS15, CGNL1, FAM149A, GLS2, PLCH2, ADGRA3, CITED4, ACADL, DYSF, POLR2I, H2AC20, CMBL, CUTA, RANGRF, SYBU, BPIFB2, FOLH1, TMEM256, RPL18A, RPS14, ZNF581, CYP2C18, ZNF358, SLC41A2, NTN1, LEPR, TRIM35, COMTD1, CRELD2, ACO1, COL5A3, RPL23, CA2, PCYOX1, RACK1, EDF1, CST3, PFKFB1, LSM7, RPL37A
Column: Table5.xlsx-Sheet1-Unnamed_2

Genes (11): PON1, ADH1A, ADH1B, MCC, ADH1C, GPT, SLC10A1, ADH4, CYP2C9, UGT1A10, HRG
Column: Table6.xlsx-Sheet1-Table_S6_Top_10_nod_genes_and_key_subnetwork_of_C3_interaction_network

Genes (5): UGT1A10, ADH1A, ADH1B, ADH4, ADH1C
Column: Table6.xlsx-Sheet1-Unnamed_2

Paper: PMC12259448
